Paper: PMC2150841
Gene lists read by software from the paper's tables and supplementary files (Rummagene). Names were converted to human gene symbols, whatever the organism studied; row order is not kept.

Column: 0011001.nxml--Cell_number
Caption: cells were analyzed: 27 using SKY and 8 using inverted and contrast-enhanced DAPI staining (**Table I**)  Karyotype of late passage p53 − HMEC-E6 cellsS14S21S24S32S17S19S6S30S33S13S34S7S9S2S20S26S28S29S27S16S5S18S10S15S35S1S25D1D3D10D6D9D12D14D2
Genes (22): CENPX, RPS29, RPS21, RPS20, USE1, FAU, RPS16, RPS17, DIO2, RPS27, ACKR2, PSMD1, RPS25, RPS18, RPS13, DIO3, RPS28, RPS24, RPS5, RPS26, RPS19, RPS15
